Paper: PMC7643171
Source: Rummagene, which extracts columns of genes from supplementary tables. Genes are given as human symbols even where the study used another organism, and not in the table's order.

Column: 41467_2020_19319_MOESM6_ESM.xlsx-GLU_PVC-Associated_Gene_Name
Caption: OCRs specific to neuronal and non-neuronal samples (Methods). This yielded OCRs specific to GLU (**3**)  Supplementary Data 3
Genes (368): AASDHPPT AASS ABHD4 ACVR1C ADAM22 ADAMTS1 ADAMTSL1 ADGRL3 AGL AGPAT4 AGR2 AMOT ANG ANXA5 AP4S1 APP ARHGAP5 ARL13B ARL5A ARRDC4 ATP10D ATP2B1 ATP5PF ATP8A1 ATXN7L1 B3GAT2 B4GALT4 BCL10 BHLHE22 BMP4 BMP5 BORA BTG3 C14orf93 C1orf21 C21orf91 C2CD5 C8orf34 CACNA2D1 CAMK4 CBLB CCDC178 CCDC34 CCNB1IP1 CCNO CDC73 CDIN1 CDK14 CEP85L CHD7 CHD8 CHMP2B CHODL CLVS1 CLVS2 COBLL1 COL12A1 CPLANE1 CRISPLD1 CROT CTPS2 CXADR CXCR1 CXCR4 CYREN DAAM1 DAP DCBLD1 DCBLD2 DCTD DDX59 DENND1B DEPDC1B DHX32 DIAPH3 DMTF1 DNAI4 DNAJC1 DNAJC3 DNM1L DOCK4 DORIP1 DTD2 DUSP10 DUSP6 ECHDC1 EDEM3 EDIL3 EFHB EGLN3 ELL2 ENOX1 EPB41L2 EPB41L3 EPHA6 ERVMER34-1 EXT1 EYS FAM177A1 FAM3C FANK1 FBXO30 FER FGF13 FIGN FRMD6 FUT9 FZD4 GAB1 GALNT1 GALNT13 GAREM1 GFRAL GK GLRA3 GMPS GOLGA6L2 GOLIM4 GPT2 GUCA1C GYG1 HDAC2 HDC HDHD5 HDIP1 HECTD1 HECW2 HEMK2 HIF1A HINT3 HLX HMGB2 HNF4G HSPA13 HSPA2 IFRD1 IFT88 IGSF11 IL6ST IMPDH1 INPP4B INTS6 IPO11 ITGAV ITM2A KATNBL1 KCNH5 KCNH8 KCNN2 KCTD8 KHDRBS2 KIAA1586 KIF2A KITLG KLF12 KLF13 KLHL28 KLHL33 KRTAP20-3 KRTAP7-1 LNPEP LRBA LRCH1 LRR1 LRRC55 LSAMP LTN1 LXN MAMDC2 MAN1A1 MAP1B MAP3K7CL MARCHF1 MARCHF3 MCCC2 MEOX2 METTL17 METTL3 MFAP3L MIPOL1 MIS18BP1 MME MOCS2 MPHOSPH8 MRPL39 MSANTD4 MT1X MTAP MTARC2 MTHFD2L MTPN MYO16 MYO6 NADK2 NAP1L1 NCAM2 NCOA7 NDFIP2 NDST4 NDUFAF6 NEK10 NFKBIZ NKAIN2 NMRK1 NOL4 NR2F1 NRIP1 NT5DC1 NXPH1 OSGEP OXR1 PACRG PAG1 PAM PARP2 PCCA PCDH11X PCDH11Y PCLO PDCD10 PDK3 PDLIM5 PDZRN3 PEG10 PELI2 PHKB PHLPP1 PIGK PKIB PKN2 PKP4 PLCL1 PLCXD2 POGLUT1 POLI POU3F2 PPP1R3A PPP1R3E PRB4 PRKD1 PRLR PRMT5 PRR16 PRR20A PTGER2 PTPRZ1 QRFPR QTMAN QTRT2 RAB3IP RABGGTA RAP1GDS1 RASGEF1B RASL11A RBM11 RBM23 RC3H1 RETREG1 RGMA RIMOC1 RIPK2 RMP64 RNASE1 RNASE7 RNF125 RNF138 RNF146 RNF217 RO60 ROBO2 RTCA RWDD1 RWDD2B SAMD12 SAMSN1 SCAF4 SCFD1 SCIN SEMA3A SEMA6D SERINC5 SERPINI2 SIAH2 SIAH3 SLC17A6 SLC25A21 SLC35F4 SLC38A9 SLC39A10 SLC44A5 SLC71A1 SLC7A8 SLCO1A2 SLITRK1 SMIM15 SMPDL3A SOCS2 SPRYD7 ST3GAL6 ST6GALNAC3 ST6GALNAC5 ST8SIA4 STATH STK26 STON2 STXBP6 SUCLA2 SUMF1 SWT1 SYTL5 TAB3 TANC1 TEDC1 TENM3 TEP1 THSD7B TIAM1 TIFA TLL1 TMA16 TMEM121 TMEM229A TMEM50B TMEM63A TMEM74 TMTC2 TMTC3 TNFAIP8 TOX4 TPD52L1 TPGS2 TPK1 TPTE2 TRAPPC6B TRPC3 TRPS1 TSC22D3 TTC5 TUBA8 TUSC1 UBE2D3 UFL1 UNC80 USP25 USP33 USP38 VAV3 VOPP1 VWDE WDFY2 WDR70 WDSUB1 WNT16 XPO4 ZBTB20 ZBTB7C ZCCHC2 ZDHHC17 ZDHHC20 ZFHX4 ZMYM2 ZMYM5 ZNF219 ZNF280D ZNF451 ZNF717 ZSCAN30 ZZZ3
